Paper: PMC9829279
Gene lists read by software from the paper's tables and supplementary files (Rummagene). Names were converted to human gene symbols, whatever the organism studied; row order is not kept.

Column: medi-102-e32542-s001.xlsx-Sheet1-Fatty_acid-related_genes
Genes (308): CYP2C9, CIDEA, INMT, HACD2, MCEE, SUCLG2, ELOVL3, DPEP3, CYP2U1, ACOX3, DPEP1, PTGIS, ACOT13, THEM5, EPHX2, PTGS2, CD36, CYP1A2, PECR, ELOVL7, ODC1, D2HGDH, OSTC, SUCLA2, ALOX12, PTGDS, SDHA, FADS2, RDH11, HPGD, ACSL1, GABARAPL1, ALOX12B, PTGES2, ELOVL2, PPT2, GSTZ1, THEM4, ALOXE3, HMGCL, MMUT, APEX1, CYP4B1, RETSAT, ELOVL1, ACSBG2, PRXL2B, GLUL, ACOXL, NTHL1, AADAT, MGLL, ACSBG1, RXRA, SDHC, HSD17B11, MLYCD, CA4, ALOX5AP, ACADVL, HPGDS, ACOX2, ECHS1, FADS1, ERP29, CBR4, GPX4, FAAH2, ACBD6, ACADSB, HADHA, CYP4A11, CYP1B1, MIX23, NUDT7, DLST, PCCB, ADH5, HAO2, ACOT4, PLA2G4A, SUCLG1, ACOX1, HACD1, ALOX5, ACOT11, PCTP, ACAD10, PTPRG, PCBD1, ACSL3, CYP2C19, CYP4A22, IDH3G, ACOT8, ABCD1, HSDL2, HCCS, TECR, ACACB, MCAT, OLAH, PRKAG2, GPX2, ME1, BCKDHB, PTGES, ACBD4, PRKAB2, ACAD11, AWAT1, PDHA1, HSD17B4, CPT1A, GGT5, ALDOA, ACOT12, ACADL, MID1IP1, CPT1C, BLVRA, ACAA2, HMGCS1, TECRL, NCAPH2, SLC25A17, ECI2, UROD, DECR2, SLC27A2, LGALS1, ELOVL5, TP53INP2, ALDH1A1, PRDX6, DECR1, ENO2, TBXAS1, CBR3, ADIPOR2, NUDT19, PTGR1, BMPR1B, UBE2L6, HADH, CYP2C8, EPHX1, ACLY, HSPH1, ADH6, ACSF3, SMS, ACOT2, AQP7, BPHL, ELOVL6, ACOT9, CYP2J2, G0S2, IL4I1, ALOX15, GPD1, AKR1C3, CYP4F11, PPT1, HMGCS2, SCD, THRSP, CEL, HSD17B3, PHYH, CYP4F2, CYP8B1, UGDH, DHCR24, MIF, ACSL6, SLC22A5, MAOA, HIBCH, DBI, ALDH7A1, SERINC1, NSDHL, HSD17B12, ADH1B, ADH7, HACD3, HTD2, CPT1B, CA6, ACBD5, METAP1, RAP1GDS1, FH, ACAT2, ACSF2, NDUFAB1, ADH4, MDH2, RDH16, IDI1, PTGES3, SCP2, ALAD, HSD17B8, SLC25A20, SLC25A1, FABP1, S100A10, PPARA, ENO3, ACSL5, LDHA, CA2, ACOT7, ACSS1, NBN, ACSM3, AMACR, CPOX, ACSM6, UROS, HACD4, ACAT1, ACOT6, ALOX15B, ALDH3A2, EHHADH, ACBD7, PSME1, ALDH2, CD1D, CYP4F8, SLC27A3, CRYZ, FAAH, ELOVL4, HSP90AA1, PDHB, FASN, LTA4H, IDH1, PON3, VNN1, H2AZ1, FMO1, ACSL4, GPX1, ACADM, AUH, CYP4F22, PTGS1, PTS, ACAA1, GAPDHS, ECH1, GAD2, AOC3, MORC2, ABCC1, PON2, FABP2, ACADS, GCDH, HSD17B10, ADH1A, CBR1, IDH3B, SCD5, GGT1, ETFDH, ADSL, CPT2, ALDH9A1, ALDH1B1, DLD, ACOT1, PTGR2, PON1, MMAA, TDO2, GPD2, ADH1C, GRHPR, HACL1, PCCA, LTC4S, CROT, HADHB, MAPKAPK2, CYP1A1, MECR, SDHD, ACO2, CRAT, DPEP2, ACACA, HSD17B7, ECI1, REEP6, CYP4F3, YWHAH, PRKAA2, PPARD, ALDH3A1, MDH1, KMT5A
